Paper: PMC10928902
Source: Rummagene, which extracts columns of genes from supplementary tables. Genes are given as human symbols even where the study used another organism, and not in the table's order.

Column: pt4c00009_si_001.pdf-3-Gene
Genes (9): BAX, DDIT3, GAPDH, ATF3, ATF5, BCL2, SMAD3, CASP3, HSPA5
